Paper: PMC6702850
Gene lists read by software from the paper's tables and supplementary files (Rummagene). Names were converted to human gene symbols, whatever the organism studied; row order is not kept.

Column: IJG2019-9140572.nxml--Gene_name
Caption: temperature and not expressed in dormant aerial bulbs, with log values all above 6 (**Table 2**)  Key differentially expressed genes involved in calcium signal transductionCDPKCMLCLBiPLA2CSC1TCTPRALFNDB2CaM
Genes (6): BCR, CALM3, CLYBL, PLA2G6, TMEM63C, TPT1
